Paper: PMC8391318
Source: Rummagene, which extracts columns of genes from supplementary tables. Genes are given as human symbols even where the study used another organism, and not in the table's order.

Column: cancers-13-03963.nxml--GLS_vs; cancers-13-03963.nxml--GLS2_vs
Caption: 2, all p < 0.05 and protein levels (p < 0.01; Table 3 and **Table 4**)  Correlation of GLS2 protein expression with glutamine-metabolism-related proteins in invasive luminal breast cancerpAKTs473ALDH18A1ALDH4A1ATF4BRCA1c-MYCGLUD1MTORC1p53PIK3CAPRODHPYCR1SLC1A5SLC38A2SLC3A2SLC7A11SLC7A5SLC7A8
Genes (14): GLUD1 SLC38A2 ATF4 PIK3CA SLC3A2 ALDH4A1 SLC7A8 BRCA1 SLC7A11 PYCR1 SLC1A5 SLC7A5 ALDH18A1 PRODH
